Source: Rummagene, which extracts columns of genes from supplementary tables. Genes are given as human symbols even where the study used another organism, and not in the table's order.

Genes (7): UCN2, RIMS2, GRIA1, PGM5, PKHD1L1, CAVIN2, CLIC6
Column: 12935_2021_Article_1975.nxml--Gene_ID; 12935_2021_Article_1975.nxml--Gene_symbol; 12935_2021_Article_1975.nxml--Genes
Caption: 1 and (n = 5) the protective genes (HR < 1), was examined. Table **3**  Univariate cox regression analysis of seven-genes and OS of lung adenocarcinoma patients in both dataHR (95% CI)GRIA1UCN2PKHD1L1RIMS2PGM5CLIC6CAVIN2

Paper: PMC8183047
